Source: Rummagene, which extracts columns of genes from supplementary tables. Genes are given as human symbols even where the study used another organism, and not in the table's order.

Genes (9): ALDH2, APOA5, CACNA1S, CUX2, DDX51, MB21D2, MROH7, OSBP2, XRCC5
Column: JCMM-21-1106-s001.docx-2-Gene
Caption: Figure S1 Flow‐chart of the quality‐control procedure in the discovery phase. Figure S2 Flow‐chart of the study design. Figure S3 Principal component analysis showing minimal evidence of population stratification in discovery stage. Figure S4 Manhattan and Q‐Q plots for genome‐wide association studies of obesity and metabolic components (A) to (F). Table S1 The cohorts in the discovery and replication stages Table S2 Samples in the discovery and replication stages Table S3 SNPs associated with metabolic syndrome in the discovery phase and replicated in further phases if necessary based on the replication strategy Table S4 Age‐stratified analyses of SNPs associated with MetS and metabolic components Table S5 SNPs associated with obesity and metabolic components in the discovery phase and replicated in further phases if necessary based on the replication strategy Table S6 Global MAF of five SNPs associated with MetS and metabolic components  Click here for additional data file

Genes (213): ABCA1, ABCA8, ABO, ACAD11, ADAMTS9, ADCY3, ADCY9, ADH5, AKR1C4, ALDH2, AMPD3, ANGPTL1, ANGPTL3, ANGPTL4, ANGPTL8, ANKS1B, APOA5, APOB, APOE, ARL15, ATG4C, ATG7, ATP2B1, B3GALT4, BDNF, BMP2, BRCA2, BTNL2, BUD13, CACNB2, CAMK4, CASZ1, CBX1, CCK, CDH13, CDKAL1, CELSR2, CETP, CILP2, CITED2, CMIP, CMTM6, CNTN4, COBLL1, COL25A1, COL6A5, CPEB4, CR1L, CSMD1, CSNK1G3, CTF1, CYP17A1, CYP21A2, CYP26A1, CYP7A1, DAGLB, DAPK1, DLG4, DNAH11, DOCK6, DOCK7, DTNB, EDC4, EHBP1, EIF2AK4, ELOVL4, ETAA1, FADS1, FAIM2, FAM13A, FGF5, FHIT, FN1, FOXA2, FRMD5, FTO, GALNT13, GALNT2, GCK, GCKR, GCOM1, GLIS3, GNPDA2, GP2, GPAM, GPATCH2L, GRB14, GRIK1, GSK3B, GUCY1A1, HAS1, HMGCR, HNF1A, HNF4G, HOXC13, IGF1R, IKZF1, INSR, IRS1, ITIH4, JAG1, KANK1, KAT5, KCNH5, KCNQ1, KCTD15, KLF14, KLF9, KLHL32, KLHL8, LAMA2, LCAT, LDLR, LDLRAP1, LILRA3, LINGO2, LIPC, LIPG, LMX1B, LPA, LPL, LRP1, LRPAP1, LRRC7, LY86, LYPLAL1, MAFB, MAP2K5, MAP3K1, MC4R, MECOM, MED13L, MET, MEX3B, MLXIPL, MOV10, MSL2, MTCH2, MTMR3, MTNR1B, MYLIP, MYO16, NAT2, NEGR1, NFE2L3, NPR3, NR1H3, NT5C2, NYNRIN, OLFM4, OR4C46, OSBPL7, PABPC4, PAX6, PAX7, PCSK1, PCSK9, PDE3A, PDGFD, PEPD, PGS1, PHACTR1, PINX1, PLA2G6, PLEC, PLEKHA7, PLEKHG1, PLEKHO2, POMC, PRDM5, PTBP2, RAD23B, RBM5, RNF130, ROPN1L, RREB1, RSPO3, SBNO1, SEC16B, SERPINA3, SETD9, SH2B1, SLC30A8, SLC4A7, SNX13, SNX5, SORT1, SOX17, SOX6, SPTLC3, STARD3, STK33, STK39, SULT1C3, SYNJ2BP, TBX3, TENM2, TFAP2B, TIMD4, TMEM18, TNNI3K, TOP1, TRIB1, TRPS1, TTC39B, UBASH3B, UBE2L3, UGT1A1, ULK4, VLDLR, ZFHX3, ZMAT4, ZNF648
Column: JCMM-21-1106-s002.xlsx-Supplementary_table_7-Unnamed_5
Caption: Table S7 Results for the association analyses of MetS and metabolic conponents in the dataset of current study (discovery stage) for the previously reported SNPs  Click here for additional data file

Paper: PMC5431133
